Paper: PMC9195284
Source: Rummagene, which extracts columns of genes from supplementary tables. Genes are given as human symbols even where the study used another organism, and not in the table's order.

Column: 13148_2022_1287_MOESM1_ESM.docx-2-Gene
Caption: in BE and EAC are shown in Fig. 3 and listed in Additional file **1**  Additional file 1: Tables S1, S2, S3, and S4. Detailed list of TP53 mutations identified in BE and EAC samples; Summary of the genetic and epigenetic alterations found in neoadjuvant treatment-naïve and treated EAC patients; Promoter methylation frequencies in normal mucosa adjacent to EAC samples; and summary of clinicopathological characteristics of all included EAC patient samples
Genes (5): MGMT, APC, TIMP3, CDKN2A, MLH1
